Paper: PMC10244277
Source: Rummagene, which extracts columns of genes from supplementary tables. Genes are given as human symbols even where the study used another organism, and not in the table's order.

Column: 125_2023_5914_MOESM1_ESM.pdf-1-Mapped_gene
Caption: We extracted **1**  Supplementary file1 (PDF 1577 KB)
Genes (20): IGF2BP2 PPARG THADA SLC30A8 ADCY5 ARAP1 KCNJ11 PRC1 FTO PAM DGKB CDKAL1 COBLL1 GCKR HAPLN4 JAZF1 ZMIZ1 TCF7L2 MTNR1B PROX1

Column: 125_2023_5914_MOESM1_ESM.pdf-3-SNP_gene
Caption: We extracted **1**  Supplementary file1 (PDF 1577 KB)
Genes (22): IGF2BP2 ARL15 IL20RA XK TCF7L2 HAPLN4 PPARG ABCB9 PROX1 KCNJ11 CRHR2 LPP SPRY2 ANK1 GCKR HNF1A LYPLAL1 FTO GLIS3 SLC30A8 PRC1 FAF1

Column: 125_2023_5914_MOESM1_ESM.pdf-4-SNP_gene
Caption: We extracted **1**  Supplementary file1 (PDF 1577 KB)
Genes (21): ZMIZ1 KCNJ11 IL20RA PPARG TP53INP1 HAPLN4 GLIS3 ARL15 FAF1 XK SPRY2 THADA KLHL42 COBLL1 KCNK16 PCBD2 PAM PLEKHA1 TCF7L2 TLE1 PROX1

Column: 125_2023_5914_MOESM1_ESM.pdf-5-SNP_gene
Caption: We extracted **1**  Supplementary file1 (PDF 1577 KB)
Genes (24): TP53INP1 FTO PTEN MTNR1B LPP VEGFA ZMIZ1 ARAP1 MC4R IGF2BP2 FAF1 THADA SLC30A8 XK AP3S2 KCNJ11 TMEM18 YKT6 COBLL1 GLIS3 ANK1 CDKAL1 PPARG PROX1

Column: 125_2023_5914_MOESM1_ESM.pdf-6-SNP_gene
Caption: We extracted **1**  Supplementary file1 (PDF 1577 KB)
Genes (18): AP3S2 ARL15 TMEM18 TP53INP1 THADA PCBD2 KLHL42 ADCY5 FAF1 PAM CENPW HNF4A ZMIZ1 MTNR1B XK FTO VEGFA HNF1A

Column: 125_2023_5914_MOESM1_ESM.pdf-7-SNP_gene
Caption: We extracted **1**  Supplementary file1 (PDF 1577 KB)
Genes (14): IL20RA HNF1A KLHL42 TMEM18 TP53INP1 ADCY5 XK PROX1 SPRY2 MTNR1B PTEN FAF1 THADA PCBD2

Column: 125_2023_5914_MOESM1_ESM.pdf-8-SNP_gene
Caption: We extracted **1**  Supplementary file1 (PDF 1577 KB)
Genes (15): SLC30A8 THADA CDKAL1 ZMIZ1 MTMR3 TMEM18 FAF1 KCNK16 MTNR1B XK ARL15 COBLL1 CRHR2 FTO GCKR

Column: 125_2023_5914_MOESM1_ESM.pdf-9-CpG_gene
Caption: We extracted **1**  Supplementary file1 (PDF 1577 KB)
Genes (16): ABCG1 CFAP61 SOCS3 KCTD2 SPZ1 VPS25 GRINA PHGDH ROBO1 SLC43A1 RGS17 DHCR24 SREBF1 SPEG HDAC4 ITIH1

Column: 125_2023_5914_MOESM1_ESM.pdf-14-Unnamed_2
Caption: We extracted **1**  Supplementary file1 (PDF 1577 KB)
Genes (18): HDAC4 SPEG PHGDH SEMA3B MTCH1 CCN6 ITIH1 LRCH4 ZNF683 TXNIP RUFY4 LMNA SPZ1 RGS17 SMYD5 PBX1 ROBO1 DHCR24

Column: 125_2023_5914_MOESM1_ESM.pdf-15-Unnamed_2
Caption: We extracted **1**  Supplementary file1 (PDF 1577 KB)
Genes (21): KRT4 RASA3 SLC43A1 RAP1B CPT1A PLEC CDH23 KCTD2 GRINA RNF40 RTN3 ADGRA1 STARD13 ATG9B WNT5B VPS25 MSS51 CX3CL1 ATE1 SYNM RBFOX1

Column: 125_2023_5914_MOESM1_ESM.pdf-16-Unnamed_2
Caption: We extracted **1**  Supplementary file1 (PDF 1577 KB)
Genes (7): SGK2 SREBF1 CARD10 LGALS9 ABCG1 CFAP61 SOCS3

Column: 125_2023_Article_5914.nxml--Nearest_gene
Caption: suggested that CpGs included in the bidirectional 2SMR analysis were enriched for eQTMs (OR **5**)  Look up of eQTMs among meta-EWAS CpGs included in the bidirectional 2SMR analysisPHGDHTXNIPLMNASPEGCPT1ASREBF1SOCS3LINC00649ABCG1
Genes (8): SOCS3 CPT1A SREBF1 LMNA PHGDH TXNIP SPEG ABCG1

Column: 125_2023_Article_5914.nxml--Transcript
Genes (7): LMNA SPEG ABCG1 SOCS3 PHGDH SREBF1 CPT1A
